Paper: PMC8980094
Gene lists read by software from the paper's tables and supplementary files (Rummagene). Names were converted to human gene symbols, whatever the organism studied; row order is not kept.

Column: 41698_2022_Article_257.nxml--Selected_target_genes
Caption: identifies agents that target fusion-associated pathways in two sarcomas, Ewing (EWSR1-FLI1) and myxoid liposarcoma (FUS-DDIT**3**)  Selected potential therapeutic targets associated with EWS-WT1 in our predictionARPI3K eg. PIK3C3GSK3BERBB2HDAC6PARP1RAF1FGFR4CDK6
Genes (8): AR, CDK6, ERBB2, FGFR4, GSK3B, HDAC6, PARP1, RAF1

Column: 41698_2022_257_MOESM2_ESM.xlsx-Supplementary_Data_1a-Unnamed_17; 41698_2022_257_MOESM2_ESM.xlsx-Supplementary_Data_1a-Unnamed_77
Caption: 460 non-silent mutations from 378 genes were identified in our patient cohort (Supplementary Data **1a**)  Dataset 1
Genes (354): ABCA5, ABCB9, ABLIM3, ACACB, ACTL7B, ACVR1B, ADAM17, ADAM28, ADGRV1, ADSS2, AGT, AHNAK2, AIP, AKNAD1, ALDH3A2, ALG10, ALOXE3, ALPG, AMIGO2, ANK2, ANKLE2, ANO8, AP5Z1, APLP2, APOBEC1, AQP7, AR, ARAP2, ARHGEF28, ARHGEF40, ARID1A, ASPHD1, ATF6B, ATOH1, ATP8B2, ATXN1, ATXN3, BCLAF1, BMP4, BOD1L2, BRICD5, BRS3, C22orf42, C5, C5orf22, CACNA1S, CALCRL, CARS1, CD1E, CEL, CENPI, CENPT, CEP162, CFAP107, CFAP44, CFAP74, CHMP4B, CHRNB3, CLPX, CNGA2, CNTN3, CNTNAP4, COLEC12, CPXM1, CPZ, CRIP2, CUL5, CXXC4, CYP26B1, CYP26C1, CYP27B1, CYP2A6, CYTH4, DAAM2, DDX17, DDX24, DDX39B, DEF6, DIAPH2, DNMT3B, DOCK10, DSPP, DUSP8, EEA1, EEF1B2, EGFL7, ELP1, EMILIN2, ENGASE, ENOX1, EP400, EPHB1, ERAP2, EVPL, EXT1, FADS6, FAM107B, FAM111A, FAM91A1, FARSA, FAT2, FAT4, FBXO34, FBXO40, FBXO7, FGF22, FIBCD1, FRAS1, FURIN, GALNT11, GALNT18, GALT, GLRX, GOLIM4, GPC6, GPR26, GRM2, GSE1, GTPBP10, H1-6, HAVCR1, HBB, HEATR1, HERC2, HOXA11, HPSE2, IFNA7, IFT140, IGSF11, IPO8, IQCE, IQGAP1, IQSEC3, IRF2BPL, ITPRID1, IYD, JAKMIP1, KANSL1L, KAZALD1, KCNN3, KDM4D, KDM6A, KIF21A, KLHL10, KMT2A, KRT10, KRTAP4-9, KRTAP5-3, KRTAP9-1, LAIR1, LAMB2, LARP1B, LASP1, LHX4, LIMA1, LIMK2, LIN37, LNP1, LRP4, LRRC31, LRRC4C, LRRC73, LRWD1, LURAP1L, LY6G5C, MAGED2, MAN2C1, MAST3, MATR3, MBOAT1, MED16, MEX3B, MIB2, MKI67, MLH1, MLIP, MMAB, MOCS1, MRGPRX3, MRI1, MRPS26, MSH2, MUC16, MUC4, MUC6, MYBPC2, MYCT1, MYEF2, MYNN, MYO15A, MYO3A, MYO9B, NAA15, NAGLU, NAPA, NBPF1, NID2, NIPA2, NKX2-4, NME7, NNAT, NOP56, NPC1L1, NR2C2AP, NSD1, NUP205, OBSL1, OR10A4, OR10G9, OR2B2, OR4C45, OR51E1, OR5AK2, OR6C74, OR7A5, OSM, P4HA2, PABPC1, PARP15, PCDHB9, PCNX3, PDGFC, PDZD8, PDZRN3, PIEZO1, PIGB, PIK3C2B, PKHD1L1, PLCD1, PODXL2, POLB, POLQ, PRB4, PRDM12, PRDM2, PRDX6, PRICKLE1, PRKD1, PRODH2, PRR11, PRRT3, PRSS41, PTK2B, PTK7, PTPN13, PTPN21, PTPN23, PXDN, QRSL1, QTRT1, RADIL, RAPGEF3, RASAL1, RASGRP4, REL, RELN, RFX1, RGL3, RGS11, RGS19, RIPOR3, RNF17, RNF213, ROBO2, RP1L1, RSPH6A, RTL1, RYR3, SAFB2, SCAND3, SCMH1, SELL, SET, SETBP1, SGSM2, SHANK1, SHTN1, SLC22A23, SLC36A4, SLC4A7, SLC52A3, SLC7A5, SLITRK2, SLK, SMC4, SMTN, SPAG7, SRPRA, STK32B, STOML2, STS, STX11, STX18, SYNE2, TARS3, TAS2R42, TBC1D12, TBC1D32, TBX1, TBX2, TDG, TDRD9, TESK2, TEX264, TFAP2A, TGM6, TIMM29, TINAGL1, TLR4, TMEM128, TMEM132D, TMEM176A, TMEM184B, TMEM200A, TMEM240, TMEM87B, TNRC18, TNXB, TRAPPC11, TRAPPC3L, TRIM65, TRPV3, TSC2, TSHZ1, TTC3, TTN, TXLNA, TYRO3, UBR3, UGT3A2, USH2A, UTRN, VANGL1, VCAN, VEGFB, VSTM1, WASHC4, WDR33, WDR97, WNT10A, XDH, XPO1, ZFHX3, ZMYM2, ZNF106, ZNF318, ZNF541, ZNF580, ZNF639, ZNF669, ZNF735, ZNF773, ZNF92, ZP2

Column: 41698_2022_257_MOESM2_ESM.xlsx-Supplementary_Data_1b-Unnamed_17; 41698_2022_257_MOESM2_ESM.xlsx-Supplementary_Data_1b-Unnamed_77
Caption: 460 non-silent mutations from 378 genes were identified in our patient cohort (Supplementary Data **1a**)  Dataset 1
Genes (484): A1CF, AACS, AAK1, ABCA13, ABCB5, ABCG2, ABHD5, ABI3BP, ACSM6, ACTB, ACTMAP, ADAM2, ADAMTS10, ADAMTS12, ADAMTS17, ADAMTS18, ADAMTS2, ADAMTSL1, ADCY4, ADGRA1, ADORA3, ADRA2B, AFG2A, AFP, AHCYL2, AHNAK, AIDA, ALDH16A1, ALK, ALMS1, ALPP, AMER3, AMPH, ANGPTL6, ANKLE1, ANKRD12, ANKRD23, ANKRD52, ANKRD66, ANO10, ANO8, ANXA9, APAF1, APBB1, APC2, APOH, ARHGEF19, ARHGEF3, ARID1A, ARMC12, ASPM, ATG2A, ATP5MK, ATP8B4, ATRN, ATXN7, BCLAF1, BPTF, BTBD9, BTN3A2, C10orf88, C6, CACNA2D2, CARHSP1, CASS4, CATSPERB, CATSPERT, CCDC191, CCDC3, CCDC40, CCDC42, CCDC85A, CCDC9, CCNJL, CCSER1, CCZ1B, CD1B, CD2, CDIP1, CDKL4, CDYL2, CENPU, CEP192, CFAP58, CHD7, CHD8, CHRM5, CHRNB1, CHST8, CIC, CLSTN2, CMC2, CNTROB, COBLL1, COG1, COL16A1, COL20A1, COL5A3, COL6A6, COL7A1, COL9A2, CPA5, CPPED1, CREBBP, CRISP1, CROCC, CRYBG3, CYP4A11, CYTIP, DAB2IP, DAOA, DCAF4, DCHS1, DCTPP1, DDO, DDX46, DDX56, DGCR6L, DGKG, DLST, DMBT1, DMRT3, DNAAF19, DNAH1, DNAH9, DNAJA4, DND1, DNMT3L, DOCK2, DPP7, DTWD1, EEIG1, EFCAB13, EFCAB7, EID1, EIF2B3, EIF2B4, EMID1, ENDOG, EPAS1, EPHA8, EPS15, ERCC6L2, ERICH5, ERVV-1, ESRRG, EVC2, EXPH5, FAM151A, FAM187B, FANCA, FASN, FAT1, FBXO47, FBXW8, FGA, FHIP2B, FILIP1L, FLG2, FNBP1L, FNDC1, FOLR3, FRAS1, GADD45GIP1, GADL1, GATA3, GLOD5, GLYCTK, GNA12, GOLGA2, GOLGA3, GOLGA5, GPLD1, GPR142, GPR55, GPRC5B, GRAMD4, GRIP1, GSDMC, GUCA2B, H2BC18, HACD1, HAP1, HAS1, HECTD1, HENMT1, HIF1A, HK1, HMOX2, HOXA10, HOXD8, HSPA4, HSPH1, HYAL1, IKBKB, IKZF5, IMPG1, INO80B, INPP5J, INSC, INTS8, IQGAP1, ITGB5, ITIH1, JAK3, KCNK5, KIF20A, KIF4B, KIF7, KLC3, KLF4, KLHL31, KLK13, KLK14, KMT2C, KRTAP10-12, KSR2, LAMA5, LAMC2, LAMC3, LCT, LDB1, LDB3, LEPR, LMOD2, LOC728392, LPA, LTF, MAN2C1, MAP3K7, MAP4, MAP9, MAPT, MARK4, MATR3, MCF2L, MCM3, MCTP2, MED25, MEFV, MFF, MGAT4B, MID2, MOBP, MR1, MROH2B, MRPL13, MRPL50, MRPS16, MTFR2, MTMR2, MTSS1, MUC17, MVP, MYH1, MYH13, MYH15, MYH3, MYH4, MYLK3, MYOF, N4BP2, NAV3, NCLN, NCOA3, NECTIN2, NECTIN4, NELL1, NFIL3, NFKBIZ, NGFR, NGRN, NINL, NIPAL3, NKX2-3, NPAS1, NPC1L1, NR2E3, NRBP2, NRK, NRP1, NT5E, NUBP1, NUMA1, NXF1, OBSCN, OLFML3, OR1S2, OR4C12, OR52B6, OR8U3, OSBPL10, OTOF, OVCH2, OXER1, PCCB, PCDHGA4, PCDHGA9, PCDHGB4, PCNT, PCSK9, PDGFC, PDK4, PDLIM1, PDZRN4, PEX6, PIEZO1, PIH1D1, PIK3CD, PIK3R4, PKHD1, PKHD1L1, PLAAT3, PLB1, PLCG1, PLCH2, PLEKHH1, PLOD3, PMFBP1, PMVK, PNLIP, POLQ, PPARGC1A, PPFIA3, PPIL4, PPP1R12A, PPP1R15A, PPP1R3A, PPP1R3E, PRDM2, PRKCA, PRODH2, PRPH, PRSS38, PTK7, PTPRF, PTPRR, PUM3, PVALB, PYDC1, PYM1, RAD21L1, RASD1, RB1, RBM14, RGS4, RGSL1, RIMBP2, RNF103, RNF113B, RNF123, RNF135, ROR2, RRM1, RSPO2, RSPRY1, RTKN2, RTP3, RUSF1, SACK1C, SC5D, SCARA3, SEBOX, SEC16A, SEC23B, SEMA3C, SEMA3G, SEMA5B, SERPINB4, SEZ6L2, SFMBT2, SH2B3, SH3RF3, SHC2, SIGLEC10, SIGLEC8, SIPA1L2, SKA3, SLC12A4, SLC17A4, SLC19A1, SLC25A23, SLC29A3, SLC30A10, SLC43A2, SLC4A8, SLC6A16, SLC7A2, SLCO2A1, SMARCA2, SMARCC1, SMC1B, SMCHD1, SMTN, SPATA20, SPATA31D1, SPECC1, SPEN, SPMIP4, SPNS2, SPRED3, SPTA1, SPTBN1, SPTLC3, SRPRB, SRRM2, SSTR3, STAB2, STK39, STRA6, STXBP5L, SUGCT, SULT1A2, SUMF1, SYCP1, SYT16, SYTL2, TACC3, TAL1, TBC1D16, TBC1D32, TBCB, TCN1, TENM4, TEX13A, TEX15, TMEM126B, TMEM131, TMEM208, TNC, TNPO1, TNRC18, TNS4, TNXB, TP53, TP53BP2, TPRX1, TRANK1, TRAPPC12, TRMT1, TRMU, TRPM3, TRPM5, TRPT1, TTC17, TTC8, TTLL7, TTN, TUBA8, TYRO3, UNC5D, UNC80, URB2, UROC1, USP20, USP34, USP40, VASP, VGLL3, VIL1, VRK2, VWA3B, VWA5B2, VWF, WNK1, WSB1, XCR1, YAP1, ZFHX3, ZFP36L1, ZFP82, ZGRF1, ZNF132, ZNF212, ZNF417, ZNF438, ZNF493, ZNF595, ZNF621, ZNF727, ZNF782, ZNF799, ZNF850, ZSWIM6

Column: 41698_2022_257_MOESM4_ESM.xlsx-Supplementary_Data_3-Supplementary_Data_3_Genes_both_with_copy_number_and_expression_changes_in_DSRCT
Caption: and whole chromosomes make it challenging to determine which SCNA genes contributed to tumor formation**3**  Dataset 3
Genes (463): ACAT1, ACP2, ADAMTS12, ADAMTS15, ADAMTS18, ADCY7, ADCY9, ADGRG1, ADGRG3, ADGRV1, ADM, ADSS2, AHRR, AKT3, ALDH3B1, ALG9, ANGEL2, ANGPTL5, ANKRA2, ANO3, ANO5, APLNR, APLP2, ARAP1, ARL10, ARL2BP, ARSK, ASTN1, ATL3, B3GNT9, BATF2, BCL9L, BCO2, BEST1, BET1L, BIRC3, BTNL8, CACYBP, CALB2, CAMK2A, CAPN8, CARD16, CARNS1, CASP1, CASP4, CAT, CAVIN3, CBFA2T3, CCDC112, CCDC127, CCNB1, CCT3, CCT8, CD151, CD248, CD3D, CD3E, CD3G, CD5, CD59, CD6, CDC42EP2, CDH13, CDH5, CDK2AP2, CDKN1C, CDON, CDYL2, CELF3, CES1, CETN3, CHI3L1, CHML, CHRDL2, CHRM3, CHST4, CKLF, CLK4, CLP1, CMTM2, CMYA5, CNOT12, CNOT6, CNTF, COG2, COL23A1, COTL1, CPLX2, CPNE2, CRACR2B, CRTAM, CRYAB, CTSC, CTSW, CYBA, CYLD, DBN1, DCP2, DDI1, DDX25, DENND1B, DENND5A, DGAT2, DHCR7, DHODH, DIXDC1, DLG2, DNAH14, DOK4, DPAGT1, DPEP2, DPP3, DRC12, DRC7, DSCAML1, DYNC2H1, DYNLRB2, E2F4, EDIL3, EHD1, EML3, ENC1, ERBIN, ERCC8, ESAM, ESRRA, ETNK2, ETS1, F2R, FADS1, FADS3, FAM169A, FAM180B, FBXO38, FERMT3, FEZ1, FGFR4, FHOD1, FJX1, FKBP2, FLI1, FOLH1, FOLR2, FOSL1, FOXD1, FTH1, FTO, FUT4, FZD4, GABRP, GALNT10, GCNT4, GCSH, GDPD5, GFM2, GIN1, GLIS2, GLYAT, GNPAT, GOLT1A, GORAB, GPR161, GPT2, GUCY1A2, HBB, HBG1, HEATR3, HEMK2, HEPACAM, HEPN1, HERPUD1, HIPK3, HNRNPH1, HOMER1, HP, HPR, HPS5, HSD17B12, HSF4, HTATIP2, IFITM2, IL10RA, IL18, INTS3, IPO9, IRF6, IRF8, IRX2, IRX4, IRX6, JAML, JMY, KATNB1, KCNA4, KCNE3, KCNJ1, KCNQ1, KCTD14, KCTD3, KDM2A, KDM5B, KHDC4, KIAA0513, KIAA1191, KIF26B, KIF2A, KIFC3, KLHDC8A, LAYN, LDHA, LGALS12, LGR4, LHX4, LPCAT2, LPXN, LRRC3, LRRC32, LRRC4C, LRRN4CL, LSM11, LSP1, LYVE1, MAF, MAP1LC3B, MAP6, MARCHF6, MARK1, MARVELD2, MCAM, MEFV, MEX3A, MLKL, MMP25, MPEG1, MRPS30, MS4A1, MS4A2, MS4A4A, MS4A6A, MS4A7, MT1A, MT1E, MT1G, MT1M, MT1X, MT2A, MTA2, MTX3, N4BP3, NAALADL1, NAV2, NECTIN4, NELL1, NFAT5, NLN, NLRC5, NLRX1, NNMT, NOB1, NOD2, NOL3, NOX4, NQO1, NSD1, NUCB2, NUCKS1, NUDT12, NUDT7, NUP133, NUP155, NVL, OAF, OCLN, OLFML1, OR2C1, OR2L2, OR2L8, OR51E1, OTULINL, PABPN1L, PACS1, PAMR1, PAQR6, PARP1, PARVA, PATL1, PBX1, PC, PCF11, PDCD6, PDE2A, PDE3B, PDE8B, PELI3, PGA3, PGBD5, PGGT1B, PICALM, PIWIL4, PKD1L2, PLAAT3, PLAAT4, PLAAT5, PLCB3, PLCG2, PLEKHA6, PLEKHG4B, PLLP, PLXNA2, PMF1, PNPLA2, POGLUT3, POGZ, POLR2L, POTEC, PPIP5K2, PPP1CA, PPP2R1B, PPP2R5B, PRCC, PRELID3A, PRG2, PROP1, PTPRJ, PUS3, PYGM, RAB30, RAB3IL1, RABGAP1L, RAD17, RALGPS2, RASGRF2, RASGRP2, RELA, RELT, REXO2, RGMB, RHOG, RIOK2, RIPOR1, RMND5B, RNASEH2C, RNF145, RNF2, ROBO4, ROM1, RPLP2, RPS13, RPS25, RRAS2, RTN3, RUSC1, RYR2, SAA1, SAA2, SCAMP1, SCN3B, SCN4B, SCUBE2, SDCCAG8, SDHA, SDHD, SEMA6C, SERINC5, SERPING1, SETDB1, SFXN1, SIDT2, SIK2, SIPA1, SLC35C1, SLC35F2, SLC38A9, SLC43A1, SLC43A3, SLC60A1, SLC6A19, SLC7A6, SLCO2B1, SMG7, SMN1, SMPD3, SMYD3, SNAP47, SNTB2, SNX15, SNX20, SNX32, SOX6, SPEF2, SPI1, SRL, ST3GAL2, ST3GAL4, STX5, STX6, SUSD4, SV2C, SWAP70, SYT2, TADA1, TARBP1, TBC1D10C, TBCA, TCIRG1, TCP11L1, TENT4B, TERT, THOC6, THRSP, THY1, TIMM17A, TMEM109, TMEM126A, TMEM135, TMEM151A, TMEM161B, TMEM171, TMEM86A, TMEM9, TP53BP2, TP53I11, TRADD, TRIM21, TRIM23, TRIM52, TRIM6, TRIM6-TRIM34, TRIM67, TRPM2, TRPT1, TSNAX, TSPAN18, TSPAN32, TTC13, UBASH3B, UBE2L6, UBQLN4, UBTD2, UCP2, UNC5A, USP2, UVRAG, VANGL2, VAT1L, VEGFB, VWA5A, WDR41, WNT11, ZC3H12C, ZFP62, ZFYVE16, ZNF124, ZNF215, ZNF281, ZNF346, ZNF454, ZNF496, ZNF519, ZNF669, ZNF670, ZNF678, ZNF879

Column: 41698_2022_257_MOESM10_ESM.xlsx-Supplementary_Data_9-Supplementary_Data_9_Predicted_potential_therapeutic_targets_and_their_inhibitors_using_our_FUsionPathway_approach
Caption: our drug screens on Ewing and myxoid liposarcoma cells37. In like manner, we collected 1**9**  Dataset 9
Genes (28): AR, CA7, CALM1, CCND1, CDK6, DNMT3A, ERBB2, F2R, FGFR4, GSK3B, HDAC1, HDAC2, HDAC6, HDAC8, IL2RB, ITPR1, KCNH2, KDR, LIG3, MAPK1, MAPK8, PARP1, PDGFA, PIK3C3, PPAT, RAF1, TERT, TOP2B
